Source: Rummagene, which extracts columns of genes from supplementary tables. Genes are given as human symbols even where the study used another organism, and not in the table's order.

Genes (50): ABCA10, ANKRD1, ARRDC4, B3GAT1, BAMBI, CD22, CD55, CEBPB, CELF6, CLDN1, CSPP1, ENOX2, ERAP1, FEM1A, FOSL1, ICA1L, IFI44L, ISCU, KLF10, KLF2, KRT23, LRRC8A, NHSL1, NTN4, NUPR1, OGT, PHLDB2, POTEE, PPHLN1, PREPL, SERP1, SERPINA3, SERPINB8, SH2B3, SH3BGR, SLC1A4, SLC38A1, SLC43A1, SLC7A11, SLC8A1, STEAP1B, STK24, TMSB4X, TREML2, WARS1, WDR5B, XPO5, ZBED2, ZNF397, ZNF697
Column: 262_2023_3601_MOESM2_ESM.docx-2-Table_S3_105_potential_target_genes_of_miR-210_identified_by_mRNA_array_and_miRNA_database_1
Caption: in monoculture. Among the genes with altered expression, a set of 105 genes (Table **S3**)  Supplementary Material 2

Genes (51): ABHD2, ALKBH3, ALPK1, BACE1, CC2D1A, CCDC66, CCDC88C, CD59, CDKN1A, COX19, CTTN, DST, DUSP12, EEIG1, EFNB2, EPHA2, ESRP1, EZR, FAS, FBXL17, FXR2, GPAM, GPR87, HBS1L, HIVEP2, HSPBAP1, INHBB, JMY, LRRC8D, MBD1, MFSD6, MITF, MYH9, NCOA5, NDE1, ONECUT2, PADI1, PARP14, PKD1, RABGAP1L, RMDN1, RSU1, SEPHS2, SF3B4, SH3KBP1, SP140L, SRPRB, TBC1D2B, TCHP, UBQLN1, VPS13B
Column: 262_2023_3601_MOESM2_ESM.docx-2-Table_S3_105_potential_target_genes_of_miR-210_identified_by_mRNA_array_and_miRNA_database_4
Caption: in monoculture. Among the genes with altered expression, a set of 105 genes (Table **S3**)  Supplementary Material 2

Paper: PMC10766795
